Paper: PMC12796737
Source: Rummagene, which extracts columns of genes from supplementary tables. Genes are given as human symbols even where the study used another organism, and not in the table's order.

Column: mmc2.xlsx-C_Overlap_between_CLDN18_2_cel-Gene_name
Genes (77): ACAD8 ACAD9 ACADM ACAT1 ACBD5 ACE ACSL1 ADNP AQR ARSA BCAT2 CENPV CERS6 CHD4 CMC1 CMC2 CNPY3 COX5A CPT1A DERL1 DKC1 ECE1 ERH FAM3C GAR1 GSTA1 HACL2 HK1 HM13 HNRNPL HSD17B10 HTRA2 IVD KDM2A KDSR LDHD MCU MGST1 MICOS13 MICU1 MMAA MTCH2 MTMR1 MUC1 MYO5A NIPBL NOP58 NUDT21 OPA3 OXR1 PIGS PLPP3 PML PMPCB POLR2C PPIL4 PREP PTGES2 RBBP5 SET SF3B3 SFXN1 SFXN3 SPG7 SQOR SRSF1 SRSF2 SRSF4 SUN2 THOC1 TIMM9 TRA2A TSPO UQCC1 VDAC2 VDAC3 YIF1A
